Gene lists read by software from the paper's tables and supplementary files (Rummagene). Names were converted to human gene symbols, whatever the organism studied; row order is not kept.

Genes (6): SDC1 SDC2 SDC3 SDC4 THBD VEGFA
Column: v1.xml-Table_1-Variable

Paper: PMC13568669
